Source: Rummagene, which extracts columns of genes from supplementary tables. Genes are given as human symbols even where the study used another organism, and not in the table's order.

Genes (202): CCNB3 RBM42 IMPDH2 ZNF503 TKT DENND5A TFAP4 SPAST TTPAL CLASP2 RAB5B GALNT1 SH2B1 REXO1 STK10 MIDN INSC SLC35B3 SIL1 PACS2 CCDC59 PLCB1 RPL23A KLF9 TATDN2 DST SMPD2 TAF11 GART RB1CC1 PSMD11 LETM2 DHX8 MPHOSPH6 NANOS1 DNAH11 ATAD5 PPM1A SORD XPO6 CEBPE FOXN2 EEF1A1 SMC2 BMI1 ADD3 SLC35C1 MLLT1 UPP1 GHITM RAB34 ACP1 ELL ALS2 PAPSS2 GTPBP2 PCDH15 NLK TMEM245 RANGAP1 GPC5 HTT RALGDS SAP18 ETV6 LAPTM4B ZRANB1 SMC1B ZFHX3 GK CROT FGR PLEKHG1 PSMD7 MRTFB ITSN2 DYRK4 SLC52A3 CELSR3 AP3M1 MEF2D CDC42SE2 LZTR1 PIK3C3 LANCL3 PRKACG TLR6 THBS3 SRF SLC50A1 IDH3A NIT2 RAB3C HNRNPA2B1 SUMO3 ZCCHC8 KLF11 FAHD1 DMRT1 PRKAG1 MRPS18C CKAP5 SLC44A1 LRRC20 ADA2 WSCD2 MYO18A WNT1 SYVN1 SRSF9 MCU GLYATL3 BUB1 TPST2 YBX1 DPP9 TTC27 DNAJC7 SLC13A5 FUT8 LPIN3 DPH5 TRIM3 INTU UNC79 FBXW4 KANSL3 BMPER TOPORS KIRREL1 SZRD1 RFNG MARCHF8 HES4 SUCLG1 CASD1 HECA HLF ANO2 ABHD18 ERCC1 HOXC9 BLZF1 PTBP2 INO80D BTRC LMLN DBR1 TIMM44 SVEP1 RCAN3 SESN1 ARHGDIA NEDD9 NAP1L1 ANKRD50 IRX5 BLTP2 MTX2 PPP2R2C PPTC7 SAAL1 PPARD PPFIA4 FAM8A1 ID2 BAHD1 TRAPPC2 ASNS POMT1 CALCRL NTN3 PPP1R16B ELF2 TMOD1 USP47 PTPN9 SMC4 METAP2 RAD23B RHEB ZNF598 USP39 PROP1 E2F4 TRIM45 R3HDM2 HILPDA GUSB PLBD2 RASA3 KIF16B PPP2CA PPAT DCXR MANBA CYP27A1 CERK SLC7A8 PHACTR3 LMO1 DESI2
Column: elife05996s001.xlsx-Sheet1-top_human_ortholog_Ensembl_Gene_ID
Caption: the eye; of particular interest are the 206 genes that have clear human orthologs (**Supplementary file 1**)  List of Exelixis mutant lines that enhance or suppress the E1Gal4; UAS-Nact -induced large eye phenotype. Lines in bold appear more than once in this table as they may affect more than one target gene. 26 of these lines were retested using qPCR for puc and MMP1 in vgGal4;UAS-Nact wing discs. These genes were determined to be upregulated if the fold change by qPCR vs isogenic wild-type controls was at least 1.5. MMP1 upregulation was further verified by immunostaining.DOI: http://dx.doi.org/10.7554/eLife.05996.017

Genes (123): PPP2R2C GALNT1 PLBD2 CEBPE MRTFB WSCD2 ADD3 TFAP4 DENND5A MCU KANSL3 KIF16B ZNF503 MPHOSPH6 EEF1A1 CERK NAP1L1 RALGDS HLF SLC35C1 HOXC9 TPST2 LMO1 HTT SIL1 ANKRD50 BUB1 TATDN2 TAF11 DCXR MIDN SPAST ABHD18 RFNG NIT2 BLTP2 PPAT GUSB MEF2D PIK3C3 INO80D TTC27 ELF2 SYVN1 ZRANB1 PACS2 DPP9 MTX2 TRIM45 GK3 PCDH15 ZFHX3 FAM8A1 BLZF1 UNC79 NANOS1 SLC52A3 HNRNPA2B1 CDC42SE2 CCDC59 GART SRSF9 PPM1A PPP2CA DNAJC7 PLCB1 ID2 KLF9 SMC2 PAPSS2 BMI1 RAB34 SLC7A8 XPO6 GHITM RAD23B SH2B1 BAHD1 DPH5 ATAD5 SLC13A5 SUMO3 PLEKHG1 CALCRL RB1CC1 ARHGDIA INTU LMLN CROT DST MLLT1 SMC1B DNAH11 MRPS18C TLR6 NELFE HILPDA PRKACG BMPER R3HDM2 SMC4 NTN3 ETV6 KIRREL1 CLASP2 TMOD1 SLC50A1 DESI2 TAF9 MANBA ADA2 ALS2 FBXW4 SAP18 ZNF598 SVEP1 MARCHF8 LETM2 AP3M1 STK10 PPP1R16B DBR1 DHX8
Column: elife05996s001.xlsx-Sheet1-top_human_ortholog_gene_symbol

Genes (66): LRRC4B SMPD1 CKB ADSL CLASRP GCNA HAPLN1 SLC25A46 COX6C IRX6 CERK YME1L1 CARNMT1 ONECUT1 ARFRP1 EI24 CD37 GSTO1 ELAC2 CHID1 FKBP14 ACSF2 PLEKHG1 POLR3C MYG1 SNU13 RABGGTA CHMP2A GGACT MTNR1A ATP8B4 ECD BMP1 LRP6 ACE DPAGT1 NTN3 SDR16C5 MRTFB SERPINB9 ZNF706 PHGDH DDIT4L GATA3 SOD3 TIMELESS DDX18 ELF2 TSHZ2 WBP2 RYK BRIX1 GPT2 GNAO1 LDHAL6B GTPBP1 PLPP1 SASH1 CHIT1 MSX2 EMC10 NBEA KCMF1 TP73 SPRY2 AKAP10
Column: elife05996s003.xlsx-Sheet1-top_human_ortholog_gene_symbol
Caption: upregulated; the effects on expression of 130 of these genes was reversed by BskDN (**Supplementary file 3**)  List of genes synergistically regulated by Nact and Src42ACA as determined by RNA-seq analysis (P-adj < 0.05 for NS vs N, S, and WT). Genotypes: NS: vgGal4/UAS-Nact; UAS-Src42ACA/+, S: vgGal4/+; UAS-Src42ACA/+, N: vgGal4/UASNact, WT: vgGal4/+, BNS: UAS-BskDN/+, vgGal4/UAS-Nact, UAS-Src42ACA/+.DOI: http://dx.doi.org/10.7554/eLife.05996.019

Genes (106): SPRY2 EMC10 COX6C ACE CHIT1 POLR3C BMPR2 TIMELESS CEBPZ RYK NBEA ELF2 PHGDH SULF1 ACSF2 LRRC4B SNU13 GCNA DUOXA2 GATA3 WBP2 YME1L1 CD37 PLEKHG1 SMPD1 MEP1B DDIT4L CHID1 MSX2 SLC7A4 GSTO1 DDX18 RABGGTA KCMF1 LHX2 TSHZ2 NRG2 NAGA CLASRP PLPP1 GPT2 ELAC2 HAPLN1 GGACT GRHPR CERK TP73 ATOX1 GTPBP1 FZD5 SERPINB9 BRIX1 SNAI2 FAM13C CLGN MRTFB MED16 C8orf33 PPARD MTNR1A FKBP14 SDR16C5 BMP1 SASH1 LRP6 LDHAL6B BUD23 MRPL52 DPAGT1 KAT14 ERMP1 MSRA ECD NTN3 GPD2 ONECUT1 EI24 PTCD1 LMNA CHMP2A ATP5MG HSD17B14 PPP1R14C RPIA LTK CARNMT1 MYG1 SOD3 CHMP5 MAB21L2 CKB HSPB1 NAA50 SLC36A3 SLC25A46 NDUFV1 GNAO1 REXO5 ATP8B4 IRX6 ARFRP1 AKAP10 SAP30BP MAN2B1 ZNF706 NUPR1
Column: elife05996s003.xlsx-Sheet1-top_human_ortholog_ENSEMBL_gene_ID

Paper: PMC4517436
